Paper: PMC13681258
Source: Rummagene, which extracts columns of genes from supplementary tables. Genes are given as human symbols even where the study used another organism, and not in the table's order.

Column: RA-OLF-D6RA08375G-s001.pdf-9-C5; RA-016-D6RA08375G-s001.pdf-9-C5
Genes (7): BBS9 C12orf57 C2 C9 NUCLEOLIN SUPT20H TBL1XR1

Column: RA-OLF-D6RA08375G-s001.pdf-10-Atom; RA-016-D6RA08375G-s001.pdf-10-Atom
Genes (8): BBS9 C2 C4A C5 C7 NUCLEOLIN PLAC8 POLR3H

Column: RA-OLF-D6RA08375G-s001.pdf-10-Atom_2; RA-016-D6RA08375G-s001.pdf-10-Atom_2
Genes (9): C2 C3 C5 C7 NUCLEOLIN PLAC8 POLR3H SUPT20H TBL1XR1

Column: RA-OLF-D6RA08375G-s001.pdf-10-Atom_4; RA-016-D6RA08375G-s001.pdf-10-Atom_4
Genes (10): C12orf57 C2 C5 C7 C9 NUCLEOLIN PLAC8 POLR3H SUPT20H TBL1XR1

Column: RA-OLF-D6RA08375G-s001.pdf-17-C14; RA-016-D6RA08375G-s001.pdf-17-C14
Genes (13): BBS9 C12orf57 C2 C3 C5 C6 C7 C9 NUCLEOLIN PLAC8 POLR3H SUPT20H TBL1XR1

Column: RA-OLF-D6RA08375G-s001.pdf-18-Atom_1; RA-016-D6RA08375G-s001.pdf-18-Atom_1
Genes (10): C12orf57 C2 C3 C5 C6 C7 C9 NUCLEOLIN PLAC8 SUPT20H

Column: RA-OLF-D6RA08375G-s001.pdf-18-Atom_2; RA-016-D6RA08375G-s001.pdf-18-Atom_2
Genes (7): BBS9 C2 C6 C9 NUCLEOLIN PLAC8 POLR3H

Column: RA-OLF-D6RA08375G-s001.pdf-18-Atom_3; RA-016-D6RA08375G-s001.pdf-18-Atom_3
Genes (6): BBS9 C12orf57 C3 C5 SUPT20H TBL1XR1

Column: RA-OLF-D6RA08375G-s001.pdf-19-Atom; RA-016-D6RA08375G-s001.pdf-19-Atom
Genes (8): BBS9 C2 C5 C7 NUCLEOLIN PLAC8 SUPT20H TBL1XR1

Column: RA-OLF-D6RA08375G-s001.pdf-19-Atom_2; RA-016-D6RA08375G-s001.pdf-19-Atom_2
Genes (10): BBS9 C12orf57 C2 C3 C6 C7 C9 PLAC8 SUPT20H TBL1XR1

Column: RA-OLF-D6RA08375G-s001.pdf-19-Atom_4; RA-016-D6RA08375G-s001.pdf-19-Atom_4
Genes (8): BBS9 C12orf57 C3 C5 C6 C7 SUPT20H TBL1XR1

Column: RA-OLF-D6RA08375G-s001.pdf-20-C; RA-016-D6RA08375G-s001.pdf-20-C
Genes (7): BBS9 C12orf57 C3 C5 C6 C7 SUPT20H

Column: RA-OLF-D6RA08375G-s001.pdf-20-A_1; RA-016-D6RA08375G-s001.pdf-20-A_1
Genes (6): BBS9 C12orf57 C3 C7 SUPT20H TBL1XR1

Column: RA-OLF-D6RA08375G-s001.pdf-20-C_1; RA-016-D6RA08375G-s001.pdf-20-C_1
Genes (6): C12orf57 C2 C5 C7 C9 PLAC8

Column: RA-OLF-D6RA08375G-s001.pdf-20-D_1; RA-016-D6RA08375G-s001.pdf-20-D_1
Genes (8): BBS9 C12orf57 C3 C6 C9 PLAC8 POLR3H SUPT20H

Column: RA-OLF-D6RA08375G-s001.pdf-21-C6; RA-016-D6RA08375G-s001.pdf-21-C6
Genes (5): BBS9 C3 C9 PLAC8 SUPT20H

Column: RA-OLF-D6RA08375G-s001.pdf-23-Atom; RA-OLF-D6RA08375G-s001.pdf-24-Atom; RA-016-D6RA08375G-s001.pdf-23-Atom; RA-016-D6RA08375G-s001.pdf-24-Atom
Genes (9): C12orf57 C2 C3 C4A C5 C6 C7 C9 SUPT20H

Column: RA-OLF-D6RA08375G-s001.pdf-26-C9; RA-016-D6RA08375G-s001.pdf-26-C9
Genes (5): C12orf57 C4A C6 C7 SUPT20H

Column: RA-OLF-D6RA08375G-s001.pdf-27-Atom_4; RA-016-D6RA08375G-s001.pdf-27-Atom_4
Genes (5): C12orf57 C4A C6 C7 C9

Column: RA-OLF-D6RA08375G-s001.pdf-27-Atom_5; RA-016-D6RA08375G-s001.pdf-27-Atom_5
Genes (5): C12orf57 C4A C6 C9 SUPT20H

Column: RA-OLF-D6RA08375G-s001.pdf-28-C; RA-016-D6RA08375G-s001.pdf-28-C
Genes (6): C12orf57 C2 C3 C4A C5 C9

Column: RA-OLF-D6RA08375G-s001.pdf-28-D; RA-016-D6RA08375G-s001.pdf-28-D
Genes (6): C12orf57 C2 C3 C4A C6 C9

Column: RA-OLF-D6RA08375G-s001.pdf-28-D_1; RA-016-D6RA08375G-s001.pdf-28-D_1
Genes (5): C12orf57 C3 C7 C9 SUPT20H

Column: RA-OLF-D6RA08375G-s001.pdf-33-Atom; RA-016-D6RA08375G-s001.pdf-33-Atom
Genes (6): C2 C4A C6 C7 PLAC8 SUPT20H

Column: RA-OLF-D6RA08375G-s001.pdf-34-Atom_4; RA-016-D6RA08375G-s001.pdf-34-Atom_4
Genes (8): C12orf57 C2 C4A C6 C7 C9 PLAC8 SUPT20H

Column: RA-OLF-D6RA08375G-s001.pdf-34-Atom_5; RA-016-D6RA08375G-s001.pdf-34-Atom_5
Genes (7): C3 C4A C6 C7 C9 PLAC8 SUPT20H

Column: RA-OLF-D6RA08375G-s001.pdf-35-B; RA-016-D6RA08375G-s001.pdf-35-B
Genes (5): C2 C3 C5 PLAC8 SUPT20H

Column: RA-OLF-D6RA08375G-s001.pdf-35-C; RA-016-D6RA08375G-s001.pdf-35-C
Genes (6): C12orf57 C2 C3 C9 PLAC8 SUPT20H

Column: RA-OLF-D6RA08375G-s001.pdf-35-A_1; RA-016-D6RA08375G-s001.pdf-35-A_1
Genes (5): C12orf57 C6 C9 PLAC8 SUPT20H

Column: RA-OLF-D6RA08375G-s001.pdf-35-D_1; RA-016-D6RA08375G-s001.pdf-35-D_1
Genes (5): C12orf57 C2 C3 C7 C9

Column: RA-OLF-D6RA08375G-s001.pdf-40-Atom; RA-016-D6RA08375G-s001.pdf-40-Atom
Genes (11): BBS9 C12orf57 C2 C3 C4A C5 C6 C7 C9 PLAC8 SUPT20H

Column: RA-OLF-D6RA08375G-s001.pdf-43-Atom; RA-016-D6RA08375G-s001.pdf-43-Atom
Genes (7): C12orf57 C2 C3 C4A C5 C6 C9

Column: RA-OLF-D6RA08375G-s001.pdf-43-Atom_2; RA-016-D6RA08375G-s001.pdf-43-Atom_2
Genes (7): BBS9 C12orf57 C5 C7 C9 PLAC8 SUPT20H

Column: RA-OLF-D6RA08375G-s001.pdf-45-C4; RA-016-D6RA08375G-s001.pdf-45-C4
Genes (8): C12orf57 C2 C3 C4A C5 C6 C9 SUPT20H

Column: RA-OLF-D6RA08375G-s001.pdf-45-C13; RA-016-D6RA08375G-s001.pdf-45-C13
Genes (6): C12orf57 C3 C4A C9 PLAC8 SUPT20H
